Gene lists read by software from the paper's tables and supplementary files (Rummagene). Names were converted to human gene symbols, whatever the organism studied; row order is not kept.

Genes (170): MYEF2, STMN1, NONO, ZC2HC1A, BCLAF1, POLA2, SRSF1, USP15, GFPT1, NMD3, RRM2, CDKN1B, MEPCE, SCAMP2, HMOX1, MYCBP2, SMARCA5, AHNAK, TASOR2, RPS6, RBM25, SRSF11, MZT2B, SRGAP1, MBD3, ENAH, WAC, NOC2L, CCDC86, XPO4, RBM33, MCM4, MAP2, DUT, MAP1B, POGZ, HNRNPK, DTL, NUP88, MYCN, AHCTF1, EIF5B, LARP1, HSPA9, RB1, NPM1, PCBP1, MCM2, SBNO1, SF3B1, TLE3, RPL13, IRS2, AFDN, RPS27A, PARN, SETDB1, GIGYF2, RPLP2, TRIM33, MARCKSL1, LARP4, TMX1, SRRM2, EPB41L3, EEF2K, EPRS1, DSTN, FERMT2, CIT, HMGA1, TOP1, NHSL2, H1-3, MAPRE3, VPS26B, H1-4, DDX10, LMNB2, SIK3, TCP1, MAZ, PCYT1A, H1-2, DYNC1LI1, TBC1D15, EP300, CHAF1B, KIF1B, KCTD5, EMD, PRCC, TBC1D4, ARHGEF2, JPT2, DHX8, TRA2B, TMPO, GAB2, GPHN, NUFIP2, H1-5, NDUFAF2, HNRNPA2B1, NCOR2, FUBP3, TPD52, CAD, ACIN1, NUP35, PPA2, NIPBL, WDR11, U2AF2, ADNP, RBM14, NUCKS1, PPP6R3, FOXK1, THRAP3, RPL29, IRF2BP2, PRRC2B, TP53BP1, MAP4K5, WNK1, CEBPB, FUBP1, DDX21, PTMA, NUCLEOLIN, KHSRP, ATXN2, RMDN3, TK1, ARHGEF7, PPME1, CBX3, DPYSL3, NUMA1, TOMM70, NOLC1, CFL1, SUB1, SAFB, RBM15, KIF21A, TRIM25, MTA1, POLA1, SLC16A1, CALD1, MORC2, U2SURP, MYBBP1A, EIF3B, KIF20A, ANP32A, XRCC1, GTPBP1, PRKCA, MKI67, RAB8A, WDR43, ESF1, CDC42EP4, HNRNPU, UBE3A, RRP1B, BAZ1B
Column: Table1.xlsx-MitoQ_IC50_vs_NT-Gene

Genes (75): KNOP1, MAP2, DHX8, GPHN, CAD, TMPO, NUFIP2, PRRC2B, EDC3, PDS5B, MVD, ZNF462, NCOA5, STMN1, NUMA1, HNRNPM, EEF2K, RPL14, TCF12, CRMP1, IRF2BP2, NUCKS1, LARP1, EIF5B, CBX3, NUCLEOLIN, POLA1, MAZ, SCAMP2, TERF2IP, HMGA1, DPYSL3, SRRM2, TBC1D5, PURB, TJP1, RB1, DDX21, HNRNPA2B1, YBX1, CDC42EP4, PCYT1A, JPT2, NOC2L, DDX10, NONO, CCDC85C, BAZ1B, CDC42BPB, H1-10, RPS6, EIF3B, H1-4, KIF20A, RMDN3, SYNPO2, SRSF11, RPTOR, CHLSN, EML4, TP53BP1, SLC16A1, MAPT, MARCKSL1, MAP1B, HMGCR, MEPCE, DTD1, DHCR7, DBN1, CCDC86, DTL, CALD1, NOLC1, NCOR2
Column: Table1.xlsx-DPI_IC50_vs_NT-Gene

Genes (239): MAP1B, YWHAQ, RRP1B, LARP4, NUMA1, SFPQ, PCBP2, H1-2, EMD, SIN3A, LRRC41, MIA3, CDC42EP4, EP300, NOLC1, MAPT, RBM14, SIRT1, RABGGTB, FUBP1, CKAP4, SUPT5H, AHCTF1, DHX8, SLTM, ZNF629, STMN2, TERF2IP, HNRNPU, MAPK1IP1L, GBF1, BMS1, SYNPO2, LARP1, GIGYF2, ZC3H18, CENPF, PDLIM5, ELOVL5, ATL1, RSBN1L, NUP133, SYN1, SARM1, PRRC2B, VPS35, RANBP2, MARCKS, DPYSL5, MPZL1, YY1, NUP214, DYNC1LI1, CBX8, PPP1R14B, POLA2, CARMIL2, JPT1, NOC2L, H1-3, TP53BP1, LMNB1, EIF3E, YBX1, USP9X, ATP7A, TOP2A, PPME1, TK1, GAP43, VDAC1, WDR75, PEX19, MAP1A, RPL14, CARHSP1, TPX2, NUP50, THRAP3, CLCC1, MCMBP, POLE4, HNRNPAB, ACIN1, CBX3, PHIP, STMN1, CHAMP1, SSB, SRRM2, NUSAP1, MCM4, KIF20A, RBM4, H1-4, RPS6, MKI67, WDR43, OGFR, ZC3HAV1L, PHOX2B, PABPN1, NUP88, ACTL6A, FKBP3, PHGDH, MAZ, TOP2B, CHAF1B, EML4, CHTOP, NONO, SLC38A1, ZNF428, GTF3C1, GTPBP1, XPO4, ITPK1, ARPC5L, RBMX, CFL1, RTF1, DPYSL3, GTF2I, RCC1, SNRPA1, MTA1, TOM1, LAMTOR1, CBX5, NAP1L4, HMGCR, SLC16A1, BAZ1B, EIF2B4, RBM8A, BCLAF1, HNRNPK, POGZ, DKC1, ZC3HC1, CSTF2, ADNP, STRN3, MZT2B, NOP56, TPD52, PPP1R2, ZC3H11A, PTBP1, NHSL2, BRAT1, MTMR9, ACLY, TIAM1, RNPEP, IRF2BPL, NPM1, HUWE1, RPLP2, UTP20, MCM2, CAD, NCOA7, NOSIP, LMNB2, RAB8A, ATXN2, MTDH, ATAD1, USP10, TOMM22, JPT2, DUT, KNOP1, PDS5B, NUCKS1, STUB1, POLR2A, SRSF8, TOP1, DSTN, SIK3, MEPCE, PRRC2C, ATXN7L3B, NDC1, HNRNPH1, GATAD2B, PSMD2, XRCC1, PARP1, ENAH, GPKOW, HADHA, ZC3H4, KHSRP, DDX39A, CAAP1, HSPD1, WAC, CHEK1, PTK2, ARMCX3, KPNA2, KIF4A, PTMA, IARS1, MAP2, COIL, TMPO, MYEF2, CBFB, SAFB, EIF5B, CCDC86, NFIC, EIF4EBP1, FNTA, H1-5, HNRNPA2B1, TRIM28, CRACD, GTF3C2, LIMA1, NUCLEOLIN, ZC2HC1A, DIS3L2, NCAPD3, FERMT2, FLNA, HMGA1, NCOR2, ZMYM2, ARHGEF7, NEFM, USP15, NUFIP2, EXOSC5
Column: Table1.xlsx-Vin_IC50_vs_NT-Gene

Genes (63): NOC2L, NUMA1, DPYSL3, PPP6R3, KCTD5, PSME2, NCOR2, NOLC1, CBX3, KIF20A, JPT2, LARP7, DDX10, PCNP, MORC2, DTL, ADNP, RRP1B, MARCKS, SCAMP2, VPS26B, RBM15, SEC22B, CSNK2B, CRACD, UTP18, WDR75, H1-3, SAFB, NUCLEOLIN, CCDC86, SRRM2, EPB41L3, RPS6, RPL13, HNRNPA2B1, ZC2HC1A, EIF4H, HMGCR, DDX21, TOP2B, MTA1, TMPO, XRCC1, NONO, JPT1, LARP4, RRM2, MAPT, STMN1, TOMM70, SLC16A1, U2SURP, SETDB1, RB1, AGFG1, EEF2K, RPS27, NUFIP2, PTMA, CDC42EP3, KIAA1143, TBX2
Column: Table1.xlsx-MD2-Gene

Genes (87): SLC38A1, EPB41L3, FLNA, STUB1, NUCKS1, UTP18, PTBP1, DDX21, BAZ1A, ZC2HC1A, SETDB1, BANF1, RPL14, NHSL2, GBF1, KLC4, SAFB, ADNP, DYNC1LI1, DUT, RB1, FUNDC2, TOP2A, EIF3B, MAP1B, THRAP3, PRRC2B, TOP2B, H1-2, DTL, RMDN3, MAP2, MYEF2, SLC16A1, U2SURP, ATXN2, MAPT, NCOR2, CCDC86, HUWE1, RRP1B, NUCLEOLIN, FNTA, NUP107, CIT, XRCC1, CRKL, PCNP, RPS6, HMGCR, MTA1, NEFM, PRPF3, PDS5B, NUP35, RPS27, SCAMP2, EEF2K, PPP6R3, NUP88, PELP1, RBM39, SRGAP1, EIF3E, MTMR9, MARCKS, NOC2L, ZNF428, TPD52, RRM2, KIF20A, KHSRP, ACIN1, NUMA1, CEP43, CDC42EP3, MARK3, NUP98, RBM4, AHCTF1, CRACD, GTF2I, EIF4H, MATR3, LARP4, CSNK2B, ATAD2
Column: Table1.xlsx-MD3-Gene

Genes (50): CBX4, VTN, H1-3, OSBP, LAMTOR3, H1-2, HBA2, VAMP7, HBD, GOT1, WARS1, AFG3L2, TSPO, MAGEE2, HIRIP3, GOLGA5, VAT1, AHSG, CCDC51, ASS1, SIGMAR1, DDR2, UNC5B, IFRD1, ARHGEF2, ALG9, CARS1, VPS33A, H1-5, H1-10, PSMD10, HYOU1, H1-4, SEC61B, DST, PCYOX1, SERPINH1, NUCKS1, IDH1, KMT2D, SELENOO, DNAH2, TCEA1, H1-0, ASNS, STX10, CRLF3, ASL, FN1, TBC1D5
Column: Table2.xlsx-MitoQ_IC50_vs_NT-Upregulated

Genes (105): NDUFA5, KDM3B, MRPS5, CHGA, MRPL13, SUGP2, TFB2M, PRC1, KRT10, TOP2A, AURKB, MRPS30, MRPS35, NDUFS7, MRPS14, FADS2, TMOD1, HMGCS1, UBE2T, NDUFB4, UBE2C, ITPK1, NDUFA9, FANCI, PAIP2, MRPL37, DDX31, NDUFA2, ADPRS, STMN2, RACGAP1, NDUFV1, KIAA1143, RFC5, CSDE1, RIF1, MRPL34, STXBP4, NDUFB9, SYN1, BDH2, KIF11, PLK1, NDUFS6, UBA52, TIMM23, GATA2, UQCRC2, CCNB1, MRPL9, MRPL21, MRPS21, NDUFS2, UBL5, UBE2S, UNG, TK1, GGA2, F8A1, NDUFA6, MRPS33, MRPL14, EEF1E1, ASF1B, NDUFS1, TYMS, CCND1, GOSR2, NDUFA7, MRPL22, BCKDHA, CHAF1B, USP11, TUBAL3, NOL11, SMAD4, PTCD3, UHRF1, GLUL, PTTG1, NDUFS8, MAP7D1, RHEB, PEG10, NDUFV2, CKS1B, AGAP3, SMN1, UCK2, PTBP2, RCOR1, AFAP1, INF2, GAL, MIPEP, NDUFS3, MRPL47, STX18, BRD8, JMJD6, NDUFA12, RRM2, DNMT1, MRPL3, DPH5
Column: Table2.xlsx-MitoQ_IC50_vs_NT-Downregulated

Genes (34): DDX55, STAT5B, JAGN1, PNKD, PCYT2, HMGCR, LAMTOR2, CRLF3, VWA8, CDK5RAP2, CCDC51, SLC2A1, TAX1BP3, HDGFL3, ELAVL2, RBM20, LIN7A, CYP51A1, UTP23, RNF14, VAMP7, SQLE, BASP1, KMT2D, AFG3L2, UVRAG, CHD2, SDHAF2, RCN1, TIAM1, MAGEE2, CALU, MARCKS, PPP1R11
Column: Table2.xlsx-DPI_IC50_vs_NT-Upregulated

Genes (33): KIF11, TTC19, H1-2, PLEC, RRM2, NDUFB6, CCNB1, PRC1, PCLAF, KIAA1143, NDUFA7, ADPRS, NDUFA12, CIAPIN1, CENPF, TBC1D24, METTL14, NDUFV1, NDUFA13, RFK, NDUFS1, H1-3, EEF2K, NDUFS8, NDUFS6, TOP2A, H1-4, UBE2C, CKAP2, ACTBL2, ASF1B, YAE1, MRPL34
Column: Table2.xlsx-DPI_IC50_vs_NT-Downregulated

Genes (27): NDUFA12, AURKB, CCNB1, ASF1B, NDUFS1, PCLAF, TYMS, MFN2, ATP5F1C, TRAPPC9, UBE2C, NDUFV1, TOP2A, PLK1, NDUFA6, NDUFA7, TK1, TUBA4A, MRPL21, RRM2, UBE2S, KIF11, PDIA5, NDUFS6, NDUFS8, NDUFA9, KPNA2
Column: Table2.xlsx-MD2_vs_NT-Downregulated

Genes (8): NDUFA12, ELOVL5, UBE2C, RRM2, CCNB1, NDUFS6, NDUFS8, NDUFA7
Column: Table2.xlsx-MD3_vs_NT-Downregulated

Paper: PMC12591968
